Paper: PMC11338471
Gene lists read by software from the paper's tables and supplementary files (Rummagene). Names were converted to human gene symbols, whatever the organism studied; row order is not kept.

Column: v1.xml-Table_1-Gene
Genes (7): SLC4A10, SLC4A11, SLC4A4, SLC4A5, SLC4A7, SLC4A8, SLC4A9

Column: v1.xml-Table_1-Protein_name
Genes (6): SLC4A10, SLC4A11, SLC4A4, SLC4A5, SLC4A8, SLC4A9
